Paper: PMC2809080
Gene lists read by software from the paper's tables and supplementary files (Rummagene). Names were converted to human gene symbols, whatever the organism studied; row order is not kept.

Column: 1471-2164-10-637.nxml--Missing_DUB_Genes_Protein_in_Zebrafish
Caption: orthologues in both organisms although there are occasional organism-specific duplications or missing DUBs (Table **2**)  Comparison of DUB genes in human and zebrafishUSP6USP9XUSP9YUSP17USP26USP29USP35USP41USP50USP51USP52USP55#59 (DUB3)#60#61 (TL132-l)#62 (TL132)OTUD6AOTUBQ2OTUD1ATXN3LJOS3#89 (IFP38)#91
Genes (13): ATXN3L OTUD1 OTUD6A PAN2 USP17L2 USP26 USP29 USP35 USP50 USP51 USP6 USP9X USP9Y

Column: 1471-2164-10-637-S2.XLS-Additional_file_2-Additional_file_2
Caption: nuclear protein that occupies a central position in the catalytic core of the spliceosome [**2**]  Additional file 2Reported DUB functions between 2005-2009  Click here for file
Genes (44): BAP1 COPS5 COPS6 CYLD EIF3H MYSM1 OTUB1 OTUD4 OTUD7B PARP11 PRPF8 PSMD14 PSMD7 STAMBP TNFAIP3 UCHL1 UCHL3 UCHL5 USP14 USP16 USP18 USP19 USP2 USP20 USP21 USP22 USP24 USP25 USP28 USP3 USP30 USP32 USP33 USP36 USP39 USP4 USP40 USP42 USP44 USP49 USP5 USP7 VCPIP1 ZRANB1
